Paper: PMC7756339
Gene lists read by software from the paper's tables and supplementary files (Rummagene). Names were converted to human gene symbols, whatever the organism studied; row order is not kept.

Column: TPJ-104-1437-s005.xlsx-Sheet_2_Pollen_sterility-Unnamed_2
Caption: Col‐0::TRV‐GUS plants and observed that short siliques were not formed on TRV‐GUS‐treated plants (Figure **S1**)  Data S1. Seed set and pollen viability in controls and TRV‐MSH5‐inoculated Col‐0 plants  Click here for additional data file
Genes (5): ATP5PF F2 F3 F5 F7
